Gene lists read by software from the paper's tables and supplementary files (Rummagene). Names were converted to human gene symbols, whatever the organism studied; row order is not kept.

Genes (1785): AATF ABCC2 ABCD3 ABCF1 ABCF2 ABCG2 ABLIM1 ABT1 ACD ACIN1 ACTB ACTBL2 ACTG1 ACTL6A ACTN1 ACTN4 ACTR10 ACTR1A ACTR1B ACTR2 ACTR3 ACTR5 ACTR6 ACTR8 ADAR ADARB1 ADARB2 ADD1 ADD3 ADNP AFAP1 AFF1 AFF4 AFG2A AFG2B AHCTF1 AHDC1 AHNAK AIMP1 AIMP2 AIRIM AKAP1 AKAP17A AKAP8 AKAP8L AKAP9 ALDH18A1 ALKBH5 ALYREF AMOTL1 ANAPC1 ANAPC16 ANAPC4 ANAPC5 ANAPC7 ANKRD11 ANKRD24 ANKRD28 ANKZF1 AP1B1 AP2A1 AP2A2 AP2B1 AP2M1 AP2S1 APC APC2 API5 APOBEC3B APOBEC3C AQR ARGLU1 ARHGAP11A ARHGAP21 ARHGAP23 ARHGEF11 ARHGEF17 ARHGEF2 ARHGEF39 ARID1A ARID1B ARID2 ARPC1A ARPC1B ARPC2 ARPC3 ARPC5 ARPC5L ASCC1 ASCC2 ASCC3 ASH1L ASH2L ASPH ATAD2 ATAD5 ATF6 ATP1A2 ATP5F1A ATP5F1B ATRX ATXN2 ATXN2L AURKB BAG2 BAG4 BAHD1 BANF1 BARD1 BASP1 BAZ1A BAZ1B BAZ2A BBX BCAS2 BCKDK BCL7B BCL7C BCLAF1 BCOR BCORL1 BEND3 BLM BMI1 BMP2K BMS1 BNC2 BPTF BRCA1 BRD1 BRD7 BRD8 BRD9 BRIX1 BRMS1 BRMS1L BRPF1 BRPF3 BRWD1 BRWD3 BSG BST2 BUB3 BUD13 BUD23 BUD31 BYSL C12orf43 C18orf21 C19orf47 C19orf53 C1D C1QBP C1orf226 C1orf35 C4BPA C8orf33 CAAP1 CABIN1 CAMK2G CANX CAPRIN1 CAPZA1 CAPZA2 CAPZB CASC3 CASK CASZ1 CAV1 CAVIN1 CAVIN2 CAVIN3 CBLL1 CBX1 CBX2 CBX3 CBX4 CBX5 CBX8 CCAR1 CCDC12 CCDC124 CCDC137 CCDC50 CCDC59 CCDC71L CCDC86 CCDC9 CCNL1 CCNT1 CCNY CCNYL1 CCT4 CD109 CD2BP2 CD44 CD55 CD59 CDC27 CDC40 CDC42 CDC42SE2 CDC5L CDC73 CDCA2 CDCA5 CDCA7L CDCA8 CDH10 CDK1 CDK12 CDK13 CDK9 CDKN2A CDKN2AIP CDYL CDYL2 CEBPB CEBPZ CENPB CENPF CENPP CENPV CEP170 CETN2 CFL1 CFL2 CGAS CHAF1A CHAF1B CHAMP1 CHCHD3 CHD1 CHD2 CHD3 CHD4 CHD7 CHERP CHLSN CHRAC1 CHTOP CIRBP CIRSR CIZ1 CKAP2 CKAP2L CKAP4 CKAP5 CLK3 CLK4 CLP1 CLSPN CLTA CLTB CLTC CMAS CNOT1 CNOT12 CNOT2 CNOT3 COBL COIL COL5A1 COLGALT1 COPA CORO1B CORO1C CORO2A CPM CPNE2 CPNE8 CPS1 CPSF1 CPSF2 CPSF3 CPSF4 CPSF6 CPSF7 CRACD CRAMP1 CREB3L2 CRNKL1 CRTAP CSNK1A1 CSNK1D CSNK1E CSNK1G1 CSNK1G2 CSNK1G3 CSTF1 CSTF2 CSTF2T CSTF3 CTAG2 CTCF CTDSP1 CTDSPL2 CTNNA2 CTNNB1 CTNNBL1 CTNND1 CTR9 CTTN CUL4A CUL4B CUX1 CWC15 CWC22 CWC25 CWC27 CWF19L2 CXXC1 CYSRT1 DAAM1 DAXX DAZAP1 DBN1 DCAF1 DCAF13 DCD DCP2 DCTN1 DCTN2 DCTN3 DCTN4 DCTN5 DCUN1D3 DDB1 DDOST DDX1 DDX10 DDX17 DDX18 DDX20 DDX21 DDX23 DDX24 DDX27 DDX28 DDX31 DDX39B DDX41 DDX42 DDX46 DDX47 DDX5 DDX50 DDX51 DDX52 DDX54 DDX55 DDX56 DECR2 DEK DENND2B DGCR8 DHX15 DHX16 DHX29 DHX30 DHX33 DHX34 DHX35 DHX36 DHX37 DHX38 DHX40 DHX57 DHX8 DHX9 DICER1 DIDO1 DIMT1 DIXDC1 DKC1 DMAP1 DMD DMTN DNAJA1 DNAJA2 DNAJA3 DNAJB6 DNAJC10 DNAJC8 DNASE1L1 DNMBP DNMT1 DNTTIP1 DNTTIP2 DOCK7 DOT1L DPF2 DRC7 DRG1 DROSHA DSC2 DSG2 DSP DST DUSP11 E2F6 E4F1 EBNA1BP2 ECD ECT2 ECT2L EDC4 EED EEF1G EEF2 EEFSEC EFHD1 EFHD2 EFR3A EFTUD2 EHMT1 EHMT2 EIF2AK2 EIF2B4 EIF2S1 EIF3A EIF3B EIF3D EIF3E EIF3F EIF3G EIF3I EIF3L EIF4A1 EIF4A3 EIF4E2 EIF4G1 EIF5B EIF6 ELAVL1 ELL ELL2 ELL3 ELOA ELOB ELOC ELOF1 EMD EMG1 ENAH ENO1 ENY2 EP400 EPB41 EPC1 EPC2 EPHA5 EPPK1 EPRS1 ERBIN ERCC4 ERH ESCO2 ESF1 ESS2 ETV6 EWSR1 EXOSC1 EXOSC10 EXOSC2 EXOSC3 EXOSC4 EXOSC5 EXOSC6 EXOSC7 EXOSC8 EXOSC9 EZH2 FAM120A FAM120C FAM32A FAM76B FARP1 FARP2 FARSA FASN FAU FBL FBLL1 FBXL6 FBXO28 FBXO46 FCF1 FGD4 FHL2 FIP1L1 FLII FLNA FLOT1 FLOT2 FLYWCH1 FMNL2 FMR1 FNBP4 FSAF1 FTSJ3 FUBP1 FUBP3 FUS FXR1 FXR2 FYN FYTTD1 G3BP1 G3BP2 GAPDH GAR1 GAS2L1 GAS2L3 GATAD1 GATAD2A GATAD2B GEMIN4 GEMIN5 GEMIN6 GEMIN7 GIGYF2 GINS4 GLE1 GLG1 GLYR1 GNA11 GNA13 GNAI1 GNAI2 GNAI3 GNAL GNAO1 GNAQ GNAS GNB1 GNB2 GNB4 GNG10 GNG12 GNG5 GNL2 GNL3 GNL3L GPANK1 GPATCH1 GPATCH11 GPATCH4 GPKOW GPRC5A GPRC5C GPS2 GRWD1 GSN GTF2I GTF2IRD1 GTF3C1 GTF3C2 GTF3C3 GTF3C4 GTF3C5 GTPBP4 H1-0 H1-10 H1-2 H1-5 H2AC21 H2AC6 H2AC7 H2AX H2BC14 H2BC15 H2BC21 H2BC26 H2BC5 H3C15 H4C1 HADHA HADHB HCFC1 HDAC1 HDAC2 HDAC3 HDGFL2 HDLBP HEATR1 HELLS HELZ2 HERC5 HIP1 HIP1R HIRA HIVEP1 HMG20A HMGA1 HMGN1 HMGN2 HMGN4 HMGXB4 HNRNPA0 HNRNPA1 HNRNPA2B1 HNRNPA3 HNRNPAB HNRNPC HNRNPD HNRNPDL HNRNPF HNRNPH1 HNRNPH2 HNRNPH3 HNRNPK HNRNPL HNRNPM HNRNPR HNRNPU HNRNPUL1 HOXC11 HOXC13 HP1BP3 HSP90AA1 HSP90AB1 HSP90B1 HSPA1A HSPA2 HSPA5 HSPA8 HSPA9 HSPB1 HSPD1 HTATSF1 IARS1 IBTK ICE1 ICE2 IFI16 IGF2BP1 IGF2BP3 IGHMBP2 IK ILF2 ILF3 IMP3 IMP4 IMPDH2 INCENP INF2 ING2 ING3 ING4 ING5 INIP INO80 INO80B INO80C INO80D INO80E INPP5A INTS10 INTS11 INTS12 INTS13 INTS14 INTS2 INTS3 INTS4 INTS5 INTS6 INTS7 INTS8 INTS9 IQGAP1 ISG20L2 ISY1 ITPKA ITPRID2 IWS1 JADE2 JAK1 JMY JUP KANK1 KANSL1 KANSL2 KANSL3 KAT2A KAT7 KAT8 KDM1A KDM1B KDM2A KDM2B KDM5A KHDRBS1 KHSRP KIAA1671 KIF18B KIF20A KIF22 KIF23 KLHL15 KMT2A KMT2C KNOP1 KNSTRN KPNA1 KPNA2 KPNA3 KPNA4 KPNB1 KPRP KRI1 KRR1 KRT1 KRT18 KTN1 L3MBTL2 LACTB LARP1 LARP4 LARP4B LARP7 LAS1L LCOR LDHA LDHB LENG8 LEO1 LGALS1 LIG3 LIMA1 LIN7C LLPH LMNA LMNB1 LMNB2 LMO7 LONP1 LRCH1 LRCH3 LRIF1 LRRC1 LRRC59 LRRFIP1 LRRFIP2 LRWD1 LSG1 LSM12 LSM14A LSM14B LSM2 LSM3 LSM4 LSM5 LSM6 LSM7 LTV1 LUC7L LUC7L3 LUZP1 LYAR LYN MACF1 MACROH2A1 MAD2L2 MAFF MAGED2 MAGOH MAGOHB MAP3K20 MAP7 MAP7D1 MAP7D3 MARCKS MARCKSL1 MATR3 MAX MBD1 MBD2 MBD3 MCM10 MCM2 MCM3 MCM4 MCM5 MCM6 MCM7 MCRIP2 MDC1 MDN1 MEAF6 MED1 MED10 MED11 MED12 MED14 MED15 MED16 MED17 MED18 MED19 MED20 MED21 MED22 MED23 MED24 MED26 MED27 MED29 MED31 MED4 MED6 MED7 MELTF MEN1 MEPCE MFAP1 MGA MICA MIDEAS MIER1 MISP MITF MKI67 MKRN2 MLF2 MLLT10 MLLT6 MOGS MORF4L1 MORF4L2 MOV10 MPDZ MPHOSPH10 MPHOSPH6 MPHOSPH8 MRE11 MRGBP MRM3 MRPL10 MRPL4 MRPL47 MRPS22 MRTO4 MSANTD4 MSI2 MSL1 MSL2 MSLN MSN MTA1 MTA3 MTDH MTF2 MTFR1 MTPAP MTREX MUS81 MVP MYADM MYBBP1A MYCBP2 MYEF2 MYH14 MYH9 MYL6 MYL6B MYO18A MYO1B MYO1C MYO1D MYO1E MYO5A MYO5B MYO5C MYO6 MYOF N4BP2L2 NAA38 NABP2 NAP1L1 NAT10 NBN NCAPD3 NCBP1 NCBP2 NCBP3 NCOA5 NCOA6 NCOR1 NCOR2 NDE1 NDEL1 NDUFA9 NEGR1 NEXN NF2 NFE2L1 NFE2L2 NFIL3 NFKBIL1 NFRKB NFX1 NGDN NHP2 NHS NHSL3 NIFK NIP7 NIPBL NKAP NKRF NKTR NOB1 NOC2L NOL10 NOL11 NOL12 NOL6 NOL7 NOL8 NOL9 NOLC1 NOM1 NONO NOP10 NOP14 NOP16 NOP2 NOP53 NOP56 NOP58 NOP9 NOS1AP NPM1 NPM3 NR2C1 NR2C2 NR2F1 NR2F2 NR2F6 NSA2 NSD1 NSD2 NSD3 NSF NSRP1 NSUN2 NSUN5 NT5E NTMT1 NUCLEOLIN NUDT16L1 NUDT21 NUFIP1 NUFIP2 NUMA1 NUP107 NUP133 NUP153 NUP155 NUP160 NUP188 NUP205 NUP214 NUP35 NUP42 NUP43 NUP85 NUP88 NUP93 NUP98 NUSAP1 NVL NXF1 OASL OCRL OGDH OGT ORC1 P3H1 P3H4 P4HA1 P4HB PA2G4 PABPC1 PABPC4 PABPN1 PACSIN3 PAF1 PAH PAK1IP1 PALLD PALM PALM2AKAP2 PALS1 PARN PARP1 PARP12 PARP2 PATZ1 PAXBP1 PAXIP1 PBRM1 PCBP1 PCBP2 PCF11 PCGF1 PCGF5 PCGF6 PCID2 PCNP PDCD11 PDCD6 PDCD7 PDIA3 PDLIM1 PDLIM7 PDS5A PDS5B PEAK1 PEG10 PELP1 PES1 PFN1 PGAM5 PGBD3 PHB1 PHC2 PHC3 PHF10 PHF12 PHF14 PHF2 PHF20 PHF20L1 PHF3 PHF5A PHF6 PHF8 PHGDH PHIP PHRF1 PIMREG PINX1 PKM PKP2 PKP3 PLCD3 PLD1 PLEC PLEKHG3 PLK1 PLOD1 PLOD3 PLP2 PLRG1 PLS3 PML PNISR PNN PNO1 POGZ POLDIP3 POLE3 POLR1A POLR1B POLR1C POLR1E POLR1F POLR1G POLR2A POLR2B POLR2C POLR2D POLR2E POLR2F POLR2G POLR2H POLR2I POLR2K POLR2L POLRMT POP1 POP4 POP7 PPAN PPHLN1 PPIA PPIG PPIH PPIL1 PPIL2 PPIL3 PPIL4 PPP1CA PPP1CB PPP1CC PPP1R10 PPP1R12A PPP1R18 PPP1R9A PPP1R9B PPP2R1A PPP2R1B PPWD1 PQBP1 PRC1 PRDX1 PRDX2 PRKAA1 PRKACB PRKAR1A PRKAR2A PRKDC PROCR PRP4K PRPF19 PRPF3 PRPF31 PRPF38A PRPF38B PRPF4 PRPF40A PRPF6 PRPF8 PRR12 PRR3 PRRC2A PRRC2C PRSS23 PSIP1 PSMC3 PSMC5 PSMD11 PSPC1 PSRC1 PTBP1 PTBP3 PTDSS1 PUF60 PUM1 PUM2 PUM3 PWP1 PWP2 PWWP2A PWWP2B PYCR1 RAB10 RAB34 RAB35 RACGAP1 RACK1 RAD18 RAD21 RAD50 RAE1 RAI1 RALA RALB RALY RAN RANBP2 RANGAP1 RAP2B RARS1 RARS2 RAVER1 RBAK RBBP4 RBBP5 RBBP6 RBBP7 RBIS RBM10 RBM12B RBM14 RBM15 RBM15B RBM17 RBM19 RBM22 RBM25 RBM26 RBM27 RBM28 RBM3 RBM34 RBM39 RBM4 RBM42 RBM4B RBM5 RBM6 RBM7 RBM8A RBMX RBMX2 RBMXL1 RCC1 RCL1 RCN2 RCOR1 RCOR3 RECK RECQL5 REPIN1 REPS1 REST REXO1 REXO4 RFC1 RFC2 RFC3 RFC4 RFC5 RFX1 RHOB RHOF RIF1 RING1 RIOX1 RLF RMP64 RNF169 RNF2 RNPC3 RNPS1 RP9 RPF1 RPF2 RPL10 RPL10A RPL11 RPL12 RPL13 RPL13A RPL14 RPL15 RPL17 RPL18 RPL18A RPL19 RPL21 RPL22 RPL22L1 RPL23 RPL23A RPL24 RPL26L1 RPL27 RPL27A RPL28 RPL29 RPL3 RPL30 RPL31 RPL32 RPL34 RPL35 RPL35A RPL36 RPL36A RPL36AL RPL37 RPL37A RPL38 RPL4 RPL5 RPL6 RPL7 RPL7A RPL7L1 RPL8 RPL9 RPLP1 RPLP2 RPN1 RPN2 RPP25 RPP30 RPP38 RPP40 RPRD1A RPRD1B RPRD2 RPS10 RPS11 RPS12 RPS13 RPS14 RPS15 RPS15A RPS16 RPS18 RPS19 RPS19BP1 RPS2 RPS20 RPS21 RPS23 RPS24 RPS25 RPS27A RPS28 RPS29 RPS3 RPS3A RPS4X RPS5 RPS6 RPS7 RPS8 RPS9 RPUSD3 RRAS RRAS2 RRBP1 RREB1 RRN3 RRP1 RRP12 RRP15 RRP1B RRP36 RRP7A RRP8 RRP9 RRS1 RSF1 RSL1D1 RSL24D1 RSRC2 RTCB RTN4RL2 RTRAF RUNX1 RUVBL1 RUVBL2 S100A14 S100A16 S100A6 SAFB SAFB2 SAMD1 SAP130 SAP18 SAP30 SAP30BP SART1 SCAF1 SCAF11 SCAF4 SCAF8 SCAPER SCMH1 SCRIB SDAD1 SEC13 SEC16A SEC61A1 SEC61B SEH1L SENP1 SENP3 SERBP1 SERPINH1 SETD2 SF1 SF3A1 SF3A2 SF3A3 SF3B1 SF3B2 SF3B3 SF3B4 SF3B5 SF3B6 SFPQ SFSWAP SGF29 SHTN1 SIN3A SIN3B SINHCAF SIPA1 SKIC8 SKP1 SLC16A1 SLC1A3 SLC25A3 SLC25A5 SLC26A1 SLC27A2 SLC2A1 SLC39A7 SLC3A2 SLC43A3 SLC7A5 SLF2 SLTM SLU7 SLX4 SLX9 SMARCA2 SMARCA4 SMARCA5 SMARCB1 SMARCC1 SMARCC2 SMARCD1 SMARCD2 SMARCE1 SMC1A SMC1B SMC2 SMC3 SMC5 SMC6 SMCHD1 SMN1 SMNDC1 SMU1 SNAP23 SND1 SNIP1 SNRNP200 SNRNP27 SNRNP35 SNRNP40 SNRNP48 SNRNP70 SNRPA SNRPA1 SNRPB2 SNRPC SNRPD1 SNRPD2 SNRPD3 SNRPE SNRPF SNRPG SNTB2 SNU13 SNW1 SON SORBS1 SORBS2 SP110 SP2 SPATS2 SPATS2L SPECC1 SPECC1L SPEN SPOUT1 SPTAN1 SPTBN1 SPTBN2 SPTY2D1 SQSTM1 SRBD1 SRCAP SREK1 SREK1IP1 SRFBP1 SRP14 SRP68 SRP72 SRP9 SRPK1 SRPK2 SRRM1 SRRM2 SRRT SRSF1 SRSF10 SRSF11 SRSF4 SRSF5 SRSF6 SRSF7 SRSF9 SS18 SS18L1 SS18L2 SSH1 SSH2 SSR4 SSRP1 STAG2 STAU2 STEAP4 STEEP1 STOM STRAP SUGP1 SUGP2 SUMO1 SUPT16H SUPT20H SUPT3H SUPT4H1 SUPT5H SUPT6H SUPT7L SURF6 SUV39H1 SUZ12 SVIL SYF2 SYMPK SYNCRIP SYNPO SYTL2 TADA1 TADA2B TADA3 TAF10 TAF12 TAF15 TAF1C TAF1D TAF2 TAF4 TAF5L TAF6L TAF8 TAGLN2 TARBP1 TARBP2 TARDBP TASOR TBL1XR1 TBL2 TBL3 TCERG1 TCF20 TCOF1 TDRD3 TENT2 TENT4B TERF2 TERF2IP TEX10 TFCP2 TFDP1 TFIP11 TFRC THAP11 THAP12 THOC1 THOC2 THOC3 THOC5 THOC6 THOC7 THRAP3 TIAL1 TINF2 TJP1 TJP2 TJP3 TMEM245 TMOD1 TMOD3 TMPO TNRC18 TNRC6B TNS1 TOE1 TONSL TOP1 TOP2A TOP2B TOP3B TOPBP1 TOPORS TOX4 TP53BP1 TPI1 TPM3 TPR TPRN TRA2A TRA2B TRAF2 TRAF4 TRAP1 TRIM24 TRIM25 TRIM26 TRIM27 TRIM28 TRIM29 TRIM3 TRIM38 TRIM41 TRIM56 TRIP12 TRIP4 TRMT112 TRMT1L TRPS1 TRRAP TSLIG3A TSPYL1 TSPYL2 TSR1 TTC21B TTF2 TTN TUBA1B TUBA4A TUBB TUFM TUSC1 TWF1 TXNL4A U2AF1 U2AF2 U2SURP UBA5 UBA52 UBAP2L UBE2I UBL5 UBN1 UBN2 UBP1 UBQLN1 UBR5 UBTD1 UBTF UCHL5 UHRF1 UHRF2 UIMC1 ULBP3 UPF1 UPF2 UPF3B USP10 USP36 USP39 USP42 USP6NL USP7 UTP11 UTP14A UTP15 UTP18 UTP20 UTP23 UTP3 UTP4 UTP6 VCP VDAC2 VIM VIRMA VPS72 VRK3 VWA8 WAPL WASL WBP11 WBP4 WDR1 WDR18 WDR3 WDR33 WDR36 WDR43 WDR46 WDR5 WDR55 WDR75 WDR76 WDR82 WIZ WRNIP1 WTAP WWP1 WWP2 XAB2 XPC XPO1 XRCC1 XRCC5 XRCC6 XRN1 XRN2 YAF2 YBX1 YBX3 YEATS2 YEATS4 YES1 YLPM1 YME1L1 YTHDC1 YTHDC2 YWHAG YWHAZ YY1 ZBED4 ZBTB1 ZBTB11 ZBTB2 ZBTB21 ZBTB33 ZBTB35 ZBTB38 ZBTB40 ZBTB43 ZBTB48 ZBTB7A ZBTB7B ZC3H11A ZC3H13 ZC3H14 ZC3H18 ZC3H3 ZC3H4 ZC3H6 ZC3H7A ZC3H7B ZC3H8 ZC3HAV1 ZCCHC17 ZDHHC5 ZFC3H1 ZFP62 ZFP64 ZFR ZGPAT ZKSCAN1 ZMAT2 ZMAT5 ZMYM2 ZMYM3 ZMYM4 ZMYND11 ZMYND8 ZNF121 ZNF146 ZNF148 ZNF174 ZNF184 ZNF207 ZNF219 ZNF236 ZNF24 ZNF263 ZNF280C ZNF280D ZNF281 ZNF316 ZNF318 ZNF326 ZNF335 ZNF445 ZNF451 ZNF462 ZNF512 ZNF512B ZNF532 ZNF557 ZNF574 ZNF592 ZNF593 ZNF598 ZNF638 ZNF639 ZNF644 ZNF646 ZNF652 ZNF687 ZNF740 ZNF787 ZNHIT3 ZRANB2 ZSCAN25
Column: 41467_2018_6665_MOESM6_ESM.xlsx-Ttest_Replicate2-Gene_names; 41467_2018_6665_MOESM5_ESM.xlsx-Ttest_Replicate1-Gene_names
Caption: MS Data analysis: MS raw data were processed using the MaxQuant software version 1.4.**3**  Supplementary Data 3

Paper: PMC6191444
